Paper: PMC11972880
Gene lists read by software from the paper's tables and supplementary files (Rummagene). Names were converted to human gene symbols, whatever the organism studied; row order is not kept.

Column: v1.xml-Table_1-Gene
Genes (7): DNMT1 DOK1 GIMAP4 POLD1 PSMB10 PSMB2 PSME2
